Paper: PMC8252845 (part 52 of 57)
Gene lists read by software from the paper's tables and supplementary files (Rummagene). Names were converted to human gene symbols, whatever the organism studied; row order is not kept.

Column: mmc5.xlsx-TotalGO-Unnamed_824
Caption: Multimedia component 5
Genes (44): CDK8, JPH2, RAD52, CUL5, CPEB3, CDH5, PDCD10, IGFBP3, RAD50, IL32, MUC1, HIF1A, CEP83, STMN1, ERCC2, INPP5D, CHEK1, SLC11A2, CYLD, TGIF2, ROBO1, BNIP3, CD24, PIK3CG, CYBB, FOXP3, LRIF1, FOXC1, RCAN1, CREB5, CCR6, INPP5F, DKK3, CCN2, FSCN1, FAF1, STOML2, VGLL4, AR, BCL6, PRKCD, SMARCD1, PKN2, PHLPP2

Column: mmc5.xlsx-TotalGO-Unnamed_825
Caption: Multimedia component 5
Genes (44): TAX1BP1, BCL10, SLC33A1, IFI27, PTHLH, AKT2, ADAM12, FLOT2, CCND3, CDK3, DKK1, ETV1, GATM, NFIB, BMP2, DEDD, HNRNPK, TRAPPC2, XRCC2, MTOR, RAD50, HSPG2, SDC1, COPS5, PBX1, E2F6, FOXP1, TRAF6, GNAI3, NRF1, PLXNB1, TCF12, SIAH1, SOX6, BMAL1, BAG1, IL17A, LZTS1, ACTG1, PBRM1, SPP1, NAV3, CDH5, ARHGAP5

Column: mmc5.xlsx-TotalGO-Unnamed_826
Caption: Multimedia component 5
Genes (44): CARD10, S100A8, MUC1, ARNT, HRAS, FURIN, FZD3, ABCA1, SMAD5, JAK2, SRGAP2, NPNT, PCBP2, BMP2, TLR4, PSAP, STK40, RAD51, TP53INP1, CDK8, THRB, CDC7, MARF1, IRF4, PEA15, PTPRD, MCM8, PTP4A1, CDK1, MAP2K7, SFRP4, ESR1, TDG, BCL2L11, IL17A, XRCC5, SLC11A2, RAD23B, MYO10, UBQLN1, SOX6, SUFU, FZD5, MYLIP

Column: mmc5.xlsx-TotalGO-Unnamed_827
Caption: Multimedia component 5
Genes (43): PRKG1, TRIM32, FCGR2B, ST7L, IRAK1, RASSF5, NLK, TNK2, FKBP1B, BCL2, HMGA2, FGFR1, GPS1, DNMT1, TP53INP1, CSNK1A1, ZNF254, S100A9, CD1C, SMARCD1, ACVR1B, PBX1, LZTS1, PKIA, SGPL1, SMURF1, SOCS4, IDH1, PICALM, TGFBR1, TLE4, ATF3, PRKACB, FLOT2, MCM8, PIAS3, IL10, HNF4G, BTK, AQP4, ILK, CDK8, DVL1

Column: mmc5.xlsx-TotalGO-Unnamed_828
Caption: Multimedia component 5
Genes (43): CDX2, CALCR, LIN28A, KMT5A, HDGF, RBFOX2, CHD4, BTRC, MAPK9, NR3C2, PSAP, MBNL3, ATF3, SLC34A2, POLD1, HDAC9, JAK2, MTHFR, TET2, CIT, THRB, ALK, LZTS1, LGALS9, TCF4, MTPN, SPP1, DVL1, HIF1A, CDK19, IRF2, JAK3, TAB3, AGO1, ZNF652, YES1, PBX2, FOXP1, LIN28B, FZD6, SNAI2, PDGFC, HNF4G

Column: mmc5.xlsx-TotalGO-Unnamed_829
Caption: Multimedia component 5
Genes (43): MAPK8, AGO4, GADD45A, ILK, DR1, NF1, MUC1, RASSF1, RYR3, BMI1, CTNNB1, G3BP2, DAPK3, SLC31A1, ACSL1, GDNF, NOVA1, CCL20, HRAS, LIN28B, SMARCD1, PTTG1, JAK2, VLDLR, TNFSF11, IGF2, GRB2, FOXE1, TAB3, CDK1, MECP2, TNK2, VSNL1, ARHGEF2, BDNF, IGFBP3, CARD11, CDC40, BGLAP, NR0B1, NRF1, TXNIP, DKK3

Column: mmc5.xlsx-TotalGO-Unnamed_830
Caption: Multimedia component 5
Genes (42): CYLD, NR2E1, DACT3, CTNNB1, LCORL, NR4A2, FRAT1, PTPRF, SMARCA4, DEFB4B, KLK6, NR0B1, GPNMB, MAGEA2, SP7, GRB10, TRPS1, TRIM32, HELLS, LSP1, GRM4, ING4, BCL2L11, ETS1, TPM1, PTBP3, PCNA, SH3BGRL, CDKN1A, SOCS4, SPP1, FYRD1, XPA, CCNF, TFEB, HSF2, CHUK, RNF43, FOXO4, CARHSP1, MT-CO2, SDC1

Column: mmc5.xlsx-TotalGO-Unnamed_831
Caption: Multimedia component 5
Genes (42): SCO2, FMR1, SDCBP2, PICALM, CDC14A, INPP4B, TFRC, GDF5, DYRK1A, NR4A2, ERCC2, LATS2, GATA3, ADAR, LGALS9, CISH, TSPYL2, VLDLR, IKBKE, CCNG1, MCL1, CXCL12, PTPRD, CDK1, GPC3, TGFBR2, ANK2, PRKAR1A, MAFB, TRAPPC2, PCNA, STX16, ESRRA, EPHA2, EIF4G1, PTHLH, BRMS1, THRB, PTK2B, ANXA1, SNAI2, HDAC9

Column: mmc5.xlsx-TotalGO-Unnamed_832
Caption: Multimedia component 5
Genes (42): SFPQ, SMAD1, CDK8, BMP7, XIAP, CASP8, APOA5, PADI2, BTG3, PDCD10, LRRFIP1, SLC2A1, KSR1, NFYC, CREG1, SOCS4, IRF2, FYRD1, SMAD5, ETS2, ALOX5, IRF7, RAD51, MAPK8, FGFR1, TNFRSF11A, GATA3, DMD, INSIG1, FGFR2, ECM1, TNK2, TCL1A, IRF9, IGF2BP2, CEMIP2, MAP3K5, EDN1, S100PBP, CIAPIN1, ILK, ECHS1

Column: mmc5.xlsx-TotalGO-Unnamed_833
Caption: Multimedia component 5
Genes (42): STMN1, CRTC1, ILF2, PIK3CG, ATG16L1, ATG5, SDHD, ING4, EDN1, CTNND1, ERBIN, RAD52, LDHA, CD274, GPC5, BRD7, SLC33A1, PBX3, RASSF2, CCNG1, MAPK9, RBAK, DRD1, PKN2, TRPS1, GLI3, ZNF28, VEZT, TGFBI, MYCBP, PAK4, CYP2J2, ELAVL1, LGALS9, LCORL, DAXX, RAB5B, ACVR1B, MSLN, RAB13, GPNMB, IRF5

Column: mmc5.xlsx-TotalGO-Unnamed_834
Caption: Multimedia component 5
Genes (42): PRDM1, YWHAZ, DND1, LDOC1, FOXO1, SLC34A2, IARS1, XRCC2, INSIG1, QKI, DMTF1, BNIP3, CCNF, RBBP4, DAPK3, PTTG1, RASSF2, TRIM71, KDM2B, JAK2, AIFM3, BMP7, E2F5, CXCL2, MAPK8, ZFP36, SEMA4D, TDG, LATS2, PAX3, ARHGAP19, FGFR2, SFRP4, BCL2, SNAI2, MECP2, TBC1D8B, MYLK, JUN, BMPR2, MAP2K3, PPARA

Column: mmc5.xlsx-TotalGO-Unnamed_835
Caption: Multimedia component 5
Genes (42): ZNRF3, SMARCA4, FOXO1, TRPS1, EIF3A, HSPA1B, IMPDH1, PCBP2, MEPE, TCF4, TNK2, IRF9, XRCC5, RAD51, ACTB, VIM, IL10, SPRY4, PIM1, TACSTD2, TFAP2A, ADAM12, HELLS, PLXNB1, DDR1, KLF4, C1QTNF9, FXN, SOX5, ZNF248, ABCC1, IL6, PRKCD, CDK3, ALK, NRP2, BCL10, ITIH5, ITGB1, PIAS3, CCL5, SNX6

Column: mmc5.xlsx-TotalGO-Unnamed_836
Caption: Multimedia component 5
Genes (42): HDAC1, PTP4A1, CUL2, HOXB3, PROS1, DEK, GLI3, CRTC1, GPNMB, RBBP8, PHF14, NR1H3, HMGB1, TNF, S100A8, PIK3CD, CIT, BECN1, PDHA1, DNMT1, ERGIC3, ARNT, APAF1, DHFR, PBRM1, SERPINB5, RBAK, LOXL2, TFAP2A, ABL2, CYP2C8, SYK, VLDLR, JMY, COL4A2, SFRP4, ADRB1, HLA-G, FGFRL1, AR, BMP7, MTPN

Column: mmc5.xlsx-TotalGO-Unnamed_837
Caption: Multimedia component 5
Genes (41): GRB2, TOPORS, CASP7, SECISBP2, RUNX3, VIM, PDHA1, VLDLR, PTK2B, CCN1, GPC3, CYP2C19, CALCR, SOD3, S100A9, ZNF248, DNM1L, YWHAZ, KLF12, WWC1, NTF3, HOMEZ, CASP8AP2, BRCA2, FOXO3, GSTP1, PRKACB, RAB23, E2F2, CUL5, MAP2K3, TRIM71, CARD11, HSPG2, RBFOX2, DNAJA4, FCGR2B, FAF1, SCAI, FANCA, E2F1

Column: mmc5.xlsx-TotalGO-Unnamed_838
Caption: Multimedia component 5
Genes (42): ZNFX1, MTAP, RAN, RAB27A, IRS2, CDK19, MAP3K7, E2F5, GIT1, HIF3A, FSCN1, WWP1, ARHGAP5, ALK, ITIH5, ABCA1, RUNX2, ETS1, BCL2L11, GREM1, GLI3, BRPF3, DAPK1, ARHGAP12, HDAC8, TNFSF11, CDKN1C, FZD6, IRF7, PIM3, TGM2, SATB1, MICA, G3BP2, NUMB, IMPDH1, ADAMTS9, MBNL3, CEMIP, BRCA2, SIRPA, ERCC2

Column: mmc5.xlsx-TotalGO-Unnamed_839
Caption: Multimedia component 5
Genes (40): SRC, CDKN1C, DEK, HMGA1, MTAP, PRKAR1A, JMY, PTPRF, IRF2, SOX5, MCC, BRCA1, LRRFIP1, FUT8, CDC42, PIK3R1, AKT1, CDC40, SPIN1, HMGB1, PLCXD3, GRB10, RAB18, CCL20, SOD2, COL5A2, EGLN1, CNR1, SLC11A2, BDNF, GRM7, SOX6, MYCBP, PMEPA1, LATS2, YWHAZ, ZNF217, BRD7, SRSF11, LOXL2

Column: mmc5.xlsx-TotalGO-Unnamed_840
Caption: Multimedia component 5
Genes (41): DYRK1A, NR1H4, PTBP3, ONECUT2, UBR5, SLC26A3, DMTF1, PDCD10, PTK2B, E2F1, CREB5, TP73, ZNFX1, FLOT2, TFRC, NR2E1, DRD1, MASTL, UBE2A, FANCA, GADD45A, TET1, CYP19A1, SYCP1, IFITM5, NEDD4L, RHOA, TFEB, FAF1, RAD51, BNIP3L, SAPCD2, MED13, BDNF, ATG16L1, NTRK3, TGFBR1, DLL1, VEGFA, CD44, ITGB3

Column: mmc5.xlsx-TotalGO-Unnamed_841
Caption: Multimedia component 5
Genes (42): HNF4G, ETS2, AKT2, AGTR1, PRKCD, ANXA2, LEFTY2, PTPN1, IRF7, TMEM64, MYADM, CTNND1, COPS5, ARHGAP12, NCOR2, APAF1, TGFBR2, VSIR, LDLR, TRIM71, SOCS6, NRAS, NCKAP1, TDG, YAP1, EIF4G1, FRAT1, SERPINB5, ID1, PTTG1, IKBKB, XPA, TNF, JMY, RBL1, TLR7, TAX1BP1, MCL1, KDM3A, SKI, BNIP3L, HECTD2

Column: mmc5.xlsx-TotalGO-Unnamed_842
Caption: Multimedia component 5
Genes (42): DUSP10, ADAM9, MSLN, TNKS2, RAB5B, TSPYL2, LCOR, MAP3K5, THRB, SATB2, MATR3, SOX6, CLTC, BRD7, TLR7, ECM1, PTBP3, PMEPA1, PAX3, MAP2K7, FAF1, RBBP8, CCN1, ERCC2, RAD23B, PRKCZ, ITGA6, PBRM1, HSPA8, RDX, PIAS3, ZEB2, SMN1, MAP3K12, FOXP3, ALK, PRKAA1, SMARCD1, MYCBP, SLC2A1, HIPK1, RAB14

Column: mmc5.xlsx-TotalGO-Unnamed_843
Caption: Multimedia component 5
Genes (42): BAP1, TBC1D14, MED13, MYC, ALK, PRKCD, SMN1, HNRNPK, STAT1, SYNCRIP, PIK3CG, NR3C2, RAB27A, ZFPM2, RAD50, IL32, MAGI2, TGFB2, XRCC5, LRRFIP1, TICAM2, STX16, PHLPP2, RXRA, PKIA, CUL5, ROCK1, SHC1, SPP1, SATB1, DNM1L, ILK, LOXL2, SLC11A2, ATG5, PADI2, MYLK, PSIP1, TGIF2, SLC26A3, AGPAT2, BCL2

Column: mmc5.xlsx-TotalGO-Unnamed_844
Caption: Multimedia component 5
Genes (42): NKX3-1, NFIA, AKT2, SOCS6, HMGA1, MAP3K9, TRAF6, VEGFC, WDR37, NRP2, COL5A1, BMP2, CREB1, ZEB1, UBQLN1, CENPF, PSIP1, SRGAP2, TAX1BP1, ERN1, ATG4B, PRKG1, XRCC2, RUNX3, TCF4, HSPA1B, TAP1, HOXB3, KLF6, ING4, PSAP, NRF1, LOXL2, GIT1, LRIF1, CDK1, ANXA2, PKP4, ZNF493, PRDM1, EIF4G1, HNF4G

Column: mmc5.xlsx-TotalGO-Unnamed_845
Caption: Multimedia component 5
Genes (42): CDC42, NF1, PCBP2, SNAI2, FGFRL1, INPP5F, TLE4, TTK, BMPR1B, CRKL, SULT1A1, RND3, BCL2L11, FOXC1, SMARCD1, RHOA, CHEK1, MCM8, EIF3A, DKK3, TGFBI, GPS1, NCAM1, TXNIP, IFIT2, RYR3, SLC11A2, REPIN1, PTPN14, TOPORS, PAX3, XIAP, SOX6, PRKAA1, HPSE, CASR, FZD3, NDRG2, SPDEF, NKX3-1, MAP2K7, MYADM

Column: mmc5.xlsx-TotalGO-Unnamed_846
Caption: Multimedia component 5
Genes (42): FANCA, ITCH, DNMT1, ROBO1, POLE3, GNA13, WEE1, MAPK8, PICALM, NFIB, GNAI3, CARD11, SPP1, JAK3, FOXC1, PSAP, CYP2J2, PIM3, BCL2, COPS8, MARF1, ADRB1, CARHSP1, AKT1, PROX1, PTEN, ERCC2, FHIT, TNFRSF11A, HMGA2, CIT, NEDD4L, MTHFR, MAGI2, TPM1, RELA, TNFSF11, XRCC5, DVL1, SYK, SEMA4D, MTOR

Column: mmc5.xlsx-TotalGO-Unnamed_847
Caption: Multimedia component 5
Genes (42): CALCR, MEF2A, MORC3, CSNK1A1, TAB3, CD151, TCF4, PKIA, JUN, ZNF493, CDK1, FUT8, HNRNPA3, LIN28A, THRB, IRF4, EPHA2, BRAP, DYRK1A, LRRFIP1, BCL6, IGF2, SUFU, DTL, FZD5, CASP7, SMARCD1, FBXO8, HIF1A, IER2, ERCC2, NAA10, EPHA5, BMI1, ITGB3, SATB2, COL4A1, REG4, BAP1, NFIB, AMOT, TRPS1

Column: mmc5.xlsx-TotalGO-Unnamed_848
Caption: Multimedia component 5
Genes (41): MAP3K7, IRAK1, PDGFC, FOXO4, NLN, TAP1, SPP1, PAK4, MDM4, ANP32A, KLK6, NR0B1, PTTG1, IRS2, NCOA3, NABP1, TRAF3, PTK2B, SOCS4, TACSTD2, AKT2, CCR6, KSR1, RASSF8, MPRIP, IRF4, GRB2, CASP8, CYLD, SHC1, HOXB3, HNF4G, LRRFIP1, ILK, GSTP1, GPS1, ATG7, NTRK3, SMURF1, G3BP2, NOVA1

Column: mmc5.xlsx-TotalGO-Unnamed_849
Caption: Multimedia component 5
Genes (42): ZNF652, PDGFA, PTPRF, NLN, CTNND1, BMPR1B, BMAL1, IRF7, CNR1, ANXA1, FKBP1B, CDKN2A, SHANK2, FHIT, GRB2, TNFSF11, LGALS9, ALOX5, RAD52, PAX6, CYP2C8, FBN2, GRM4, ATG16L1, SPIN1, CRKL, CDC7, CEMIP, SOCS2, DKK3, NCKAP1, PAX3, GLI3, ING4, CDK1, NFAT5, TSPAN1, PIK3C2B, ETS1, POMC, BTRC, PCNA

Column: mmc5.xlsx-TotalGO-Unnamed_850
Caption: Multimedia component 5
Genes (42): AKT2, MAP3K1, YWHAZ, SNCG, CEMIP2, CRIP2, DYRK1A, SYCP1, KDM5B, FGFR1, BRD7, MYCBP, WEE1, XRCC5, ETS1, SNAI2, MAPK8, ARHGAP19, NAA10, FKBP1B, PTHLH, MATR3, CARHSP1, BRCA1, COPS8, STIM1, CYP2C19, TNFAIP3, TDG, SOCS4, CARD10, ILF3, TFRC, DR1, BMF, CDX2, PHLPP2, DAXX, GATA3, ARHGEF2, ZFPM2, TNFSF13B

Column: mmc5.xlsx-TotalGO-Unnamed_851
Caption: Multimedia component 5
Genes (42): ATG4A, MT-CO2, RPL11, ITGB1, TRPS1, SND1, PIAS3, IRF9, EDN1, TBXA2R, ONECUT2, MEF2A, ETS2, KMT5A, RBBP8, ADAMTS6, KSR1, PRKAR1A, CIT, VGLL4, NR5A2, PAX6, DMTF1, SMAD1, THRB, CHUK, ACTG1, HPSE, ADAMTS9, NR4A3, PLXNB1, PAX3, MASTL, SMAD5, MED13, CDX2, NRAS, RUNX2, LGALS9, STAT1, GREM1, GPC5

Column: mmc5.xlsx-TotalGO-Unnamed_852
Caption: Multimedia component 5
Genes (41): MTPN, ILK, RASSF2, PRKCD, ZNF217, ACVR1B, CDKN2A, KDM2B, CTNND1, CDC14A, HIPK1, ARNT, RXRA, NEFL, RELA, RBAK, GRB2, ATG7, PDCD10, ID1, LDHB, CD40, BBC3, BMP7, TAB2, ROCK1, FBXO11, IGFBP3, BMPR2, FMOD, MFAP4, ZEB1, RAB5B, DDR1, FMR1, NAV3, SRGAP2, XRCC5, ETV1, MECP2, RAB18

Column: mmc5.xlsx-TotalGO-Unnamed_853
Caption: Multimedia component 5
Genes (41): FUT4, ZNF248, BRCA1, DNAJA4, DMD, SULT1A1, INPP5F, FOXP3, PDGFA, MYLK, MAP3K14, ESR1, ETS1, MAP3K1, CREG1, ESRRA, ETV1, JMY, RUNX3, PTGS2, NET1, MAP2K7, RASSF5, CARD11, CUL5, VEGFA, FXN, UBE2A, KLF6, FOXO1, BCL6, ZNF493, SYNCRIP, MMP9, SLC33A1, SMARCA4, ING4, ABL2, SDC1, KLF4, DAPK3

Column: mmc5.xlsx-TotalGO-Unnamed_854
Caption: Multimedia component 5
Genes (41): PIK3CD, PBX1, MAPK8, NRP2, RBBP8, FAF1, BMAL1, BRMS1, PTPRD, FZD6, TDG, PRKAR1A, NCOA1, HNRNPK, BMF, AR, YES1, WWP1, FLOT2, LRIF1, YAP1, SRGAP1, PTPN1, ITIH5, ESR1, ZNRF3, SNAI2, ONECUT2, GLI3, IFI27, ABL1, MTOR, BACH1, RNF2, PKN2, NRF1, TFAP2A, BCL2, CASR, ILF2, OSBPL6

Column: mmc5.xlsx-TotalGO-Unnamed_855
Caption: Multimedia component 5
Genes (41): KLF12, BAG1, CCL20, PIK3R1, IRF9, ROCK1, PDCD10, FBXO11, FZD5, MYC, ELAVL1, TXNIP, RAB27A, LDOC1, E2F6, TCF4, IRF2, FLOT1, HSPG2, PDHA1, COL4A2, TNKS2, PIAS3, ANO1, INPP5D, DEK, GCSAM, POLD1, QKI, DHFR, TTK, RNASEL, FURIN, EXOSC2, YWHAZ, CIT, SND1, CUL2, CXCL12, CDC42, PSAP

Column: mmc5.xlsx-TotalGO-Unnamed_856
Caption: Multimedia component 5
Genes (41): MTPN, VIM, FMOD, RUNX3, PIAS3, HIF3A, PPARA, MYO10, BMP7, PTK2B, RAB11FIP2, MACC1, UBQLN1, BTK, CDK8, BRCA2, ZNFX1, HIVEP2, RNF43, TFEB, CDKN1A, ARMC2, SMURF1, TOPORS, HRAS, AGPAT2, VEGFC, TAX1BP1, NAIP, PBX1, RXRA, GNAI3, FBXO8, NTF3, GSTP1, KDM4A, VSIR, SNX6, BCL10, ABCA1, RBAK

Column: mmc5.xlsx-TotalGO-Unnamed_857
Caption: Multimedia component 5
Genes (41): NEDD4L, KIF26B, PTP4A1, TRIM32, SOX6, CARD11, SMARCD1, PRPS1, RASAL2, IRF7, TLE4, MTPN, DIO1, BECN1, MTAP, NCAM1, CD44, RAN, IKBKE, ICOSLG, PLCXD3, SUFU, DRD1, THSD7A, LZTS1, GLI3, TGFBR2, ESRRA, TNFSF11, NET1, PDCD10, RET, POR, PIM3, HDAC2, JMY, COL5A1, CSNK1A1, NRF1, COL5A2, BACH1

Column: mmc5.xlsx-TotalGO-Unnamed_858
Caption: Multimedia component 5
Genes (40): MTHFR, MPL, SPP1, JAK2, MARF1, TGFBR1, GRB10, MYCBP, FUT8, TNFRSF11A, SLC33A1, FAF1, NRF1, YWHAZ, PRKACB, ITIH5, FAS, ROBO1, PDLIM5, TP73, CD24, ZNF652, MAP3K5, FASLG, MACC1, TNF, TCL1A, HDAC9, HRAS, PDGFC, IKBKB, IRAK1, BCL2L11, IFIT2, SRGAP1, E2F2, SOD2, PTTG1, PDE7A, MORC3

Column: mmc5.xlsx-TotalGO-Unnamed_859
Caption: Multimedia component 5
Genes (41): DYRK1A, CCR6, NEDD4L, CDK1, BNIP3L, TDG, PIK3CG, FLI1, UBE2I, NTRK3, CCN1, TGM2, MBNL3, IFNGR1, PICALM, GDNF, KLK6, BTRC, ANO1, HELLS, BCL2L11, BAG1, EPHA5, MUC1, PBX2, ARHGEF2, HNF4G, NR1H4, SKI, PTEN, SMAD1, TNK2, TRIM32, PAK4, NCOA1, PHF14, MED13, YBX1, DEK, ITGB1, RAB27A

Column: mmc5.xlsx-TotalGO-Unnamed_860
Caption: Multimedia component 5
Genes (40): ERBIN, DR1, ANXA1, FYRD1, APAF1, FOXE1, PIAS3, SLC34A2, TRAF6, POU2F1, PRKCZ, SOCS6, NCOR2, PTK2B, EGLN1, SREBF1, SRSF11, LGALS9, CARHSP1, XRCC2, KSR1, GPC3, IRF2, NCKAP1, RAB11FIP2, TLR7, ZFP36, PICALM, HDAC9, JMY, ELAVL1, AMOT, SATB1, SOCS2, SET, TAX1BP1, MAGEA2, CSNK1A1, MT-CO2, FOXO3

Column: mmc5.xlsx-TotalGO-Unnamed_861
Caption: Multimedia component 5
Genes (39): HMGA1, MAP3K12, SPRY2, MAPK8, SOX6, CCL5, DAPK1, POMC, TCF21, WWC1, MATR3, RET, MAP3K1, MAP2K7, TNFAIP3, DLL1, NCOA3, CHUK, DRD1, H2AX, SMN1, PDLIM7, VLDLR, ZFPM2, PICALM, PCBP2, GATM, CYBB, CEMIP, GDNF, PPARA, CISH, GADD45A, SDC4, DMD, IRF2, IRF7, XPA, FBN2

Column: mmc5.xlsx-TotalGO-Unnamed_862
Caption: Multimedia component 5
Genes (39): ATF6, BRD7, FGFR2, SPRY1, MYCBP, TRPS1, FMR1, NR1H3, MARF1, KIF26B, SMAD1, RHOA, TSPYL2, SH3PXD2A, FBXO8, STAT1, DNM1L, ILK, CTNNBIP1, PLAU, DNMT1, MCC, FRAT1, DRD1, ROCK1, BCL2, RAD50, FAS, LCORL, TSPAN1, WWP1, ALPK2, PSIP1, LEFTY2, ATG4B, PTTG1, SOD3, RDX, SERPINH1

Column: mmc5.xlsx-TotalGO-Unnamed_863
Caption: Multimedia component 5
Genes (41): GPC3, HPSE, IL6, CDK3, DUSP10, HELLS, NR4A3, LCORL, LCOR, TCF4, MED13, PIK3R1, PADI2, CREG1, ILF2, CASP8AP2, MAP3K9, BMP2, RUNX3, SATB2, CXCL12, STMN1, CALCR, PKIA, DICER1, ZFPM2, STK4, NKX3-1, HNF4G, ERBIN, DRD1, NPAS3, IRF9, FXN, UBE2I, DMTF1, ZEB1, CD8A, CD40, CCN2, LATS2

Column: mmc5.xlsx-TotalGO-Unnamed_864
Caption: Multimedia component 5
Genes (41): ATG4B, HNF4G, ATG9A, IL10, GREM1, SHC1, PRKCD, FOXC1, SOCS6, CARD11, NAIP, PKN2, STX16, INPP5F, JPH2, DEDD, TGFB2, LATS2, MPRIP, CEMIP, PHF14, FZD3, CDK3, MMP9, RAC1, QKI, DKK3, RELA, G3BP2, GSTP1, RAD51, BACH1, NDRG2, PIK3CD, PCGF2, MCM8, SREBF1, PROS1, DDR1, UBTD2, SDHD

Column: mmc5.xlsx-TotalGO-Unnamed_865
Caption: Multimedia component 5
Genes (41): EIF4G1, PEA15, SFRP4, NFIA, BRD7, HSPA1B, NFIB, LDOC1, PBRM1, MAP2K7, UBR5, MTOR, TIA1, DKK3, CARHSP1, HIF3A, SNX6, CPEB3, TNFSF11, CCND3, AKT1, ABL1, BMP7, GPC3, RAB18, WWC1, FOXO3, RELA, RAD51, CCNF, CENPF, UPF2, MSLN, MAGEA12, PDLIM7, ATG2B, SETD2, HMGA2, DVL1, CDC42, BCL6

Column: mmc5.xlsx-TotalGO-Unnamed_866
Caption: Multimedia component 5
Genes (41): TFRC, BCL10, CCNE2, IRF4, CARHSP1, MSLN, SLC11A2, HIF1A, MYD88, NEFL, WWP1, TGFBI, BECN1, CEMIP, GLI3, PLCXD3, DEK, PTPN14, PRKCD, SPRED2, MACC1, TAB3, TET3, BCL2, XIAP, TRIM71, FZD5, RND3, BMAL1, SH3PXD2A, ITGB3, GRB10, HDGF, THRB, IL10, EXOSC2, VEGFA, CD8A, HELLS, STK40, BCL6

Column: mmc5.xlsx-TotalGO-Unnamed_867
Caption: Multimedia component 5
Genes (41): TCF4, ETS2, BRD7, NLN, PTK2B, TRIM71, RBFOX2, NEDD4L, KDM4A, PIK3R1, TRAF3, NR0B1, KDM3A, MEPE, BGLAP, NPEPL1, MYBL1, ALK, CXCR4, SGPL1, ARIH2, YWHAZ, SYK, ERN1, PSAP, PTPN9, E2F2, PROS1, BMAL1, CYP2J2, PROX1, NLK, SMURF1, ILK, SLC11A2, PTP4A1, THRB, PTHLH, DYRK1A, ACTR2, YAP1

Column: mmc5.xlsx-TotalGO-Unnamed_868
Caption: Multimedia component 5
Genes (41): ALK, PRKACB, NAIP, SMAD5, UBE2C, CCR6, RAB5B, GSTP1, ILK, NFAT5, HDAC2, MPL, CARD10, LOXL2, KMT5A, DIO1, DTL, KSR1, ITGA6, FLOT2, TSEN15, ING4, ING1, BMPR1B, TP73, CIAPIN1, DMTF1, EFNA3, NPAS3, AGO1, FURIN, FKBP1B, JUN, BDNF, SETD2, SPP1, PCNA, BAP1, IRF7, ITGB1, CLTC

Column: mmc5.xlsx-TotalGO-Unnamed_869
Caption: Multimedia component 5
Genes (41): AGO4, SNAI2, TMEM64, TET3, UBR5, ZNF652, FBXO11, BRAP, TGM2, TNFSF11, FANCA, BTK, GATA3, NLK, CTNND1, LOXL2, HSF2, YBX1, STOML2, ACVR1B, IKBKB, MYC, RAC1, HERC4, CDX2, CEMIP, PHLPP2, MYLK, LDHB, POMC, TBC1D14, PSAP, MDM4, ING4, SECISBP2, PRKCD, MED13, SKI, MBNL3, HOXB3, TACSTD2

Column: mmc5.xlsx-TotalGO-Unnamed_870
Caption: Multimedia component 5
Genes (41): SH3BGRL, TET2, HSPA8, PRKCZ, MYBL1, JMY, UPF2, CYP2C8, PIK3C2B, REPIN1, CXCR4, PTBP3, GRB10, MAP3K1, COL4A1, CDKN1A, IRF9, EDN1, TOMM20, DMTF1, ADAR, RAB1A, SIAH1, SRSF11, FOXJ3, KMT5A, SMARCD1, CEP83, CD24, ACTG1, VEGFC, ERCC2, NABP1, PBRM1, RDX, CDK1, SNAI2, ADAMTS6, ARHGEF2, FANCA, COL4A2

Column: mmc5.xlsx-TotalGO-Unnamed_871
Caption: Multimedia component 5
Genes (41): ITGA6, FAF1, CYP2C19, GADD45A, MYLIP, S100PBP, RASSF2, PRKCD, PAX6, ZFPM2, DAPK3, NCAM1, LRRFIP1, CREB1, SOCS4, IL6R, RBBP8, SPIN1, ERCC2, HDAC2, FHIT, SLC11A2, CARD11, CCL7, TOPORS, CKAP5, MT-CO2, KDM5B, SPRED2, NAV3, IGFBP3, SPP1, EIF4G1, SRCIN1, DYRK1A, SRGAP2, TCEAL1, IRF9, ESRRA, CDKN1A, EGLN1

Column: mmc5.xlsx-TotalGO-Unnamed_872
Caption: Multimedia component 5
Genes (41): DCUN1D2, CHEK1, ILF3, RASSF5, RUNX2, KDM2A, MASTL, PIM3, NCOA1, CDK1, FLOT2, ATG16L1, SP7, RAB1A, SLC2A1, HPSE, SDC1, NR5A2, LRRFIP1, CDC14A, MAP2K7, FOXO1, KSR1, RBBP4, DLL1, FRAT1, ARIH2, IKBKB, RBAK, ROS1, ZNF254, ROCK1, CYBB, ESRRA, FOXP1, RAB27A, LGALS9, SET, PBRM1, DEK, ITCH

Column: mmc5.xlsx-TotalGO-Unnamed_873
Caption: Multimedia component 5
Genes (40): TAB2, PIM1, UBE2C, YES1, TCL1A, BCL2, RUNX3, SOCS4, HSPA8, CARD11, SDC4, PTPRD, RAB13, ELAVL1, SLC39A8, SULT1A1, ID1, LEFTY2, RELA, ATG16L1, CHD4, PSAP, TAX1BP1, FUT8, DMD, DOCK4, TCF12, TFAP2A, NAA10, EPHA5, CTNND1, SCO2, TGFBI, ZNF217, LCOR, CREB1, AKT2, EMSY, CD151, RAD50

Column: mmc5.xlsx-TotalGO-Unnamed_874
Caption: Multimedia component 5
Genes (39): LGALS9, STX16, PPARA, UBE2A, CREBZF, AKT2, PDHA1, PAX3, STOML2, BACH1, SMARCD1, RGS5, PLAU, PTGS2, ILF2, ANP32A, NPNT, RASSF1, INPP5A, DUSP10, SOX6, MAP3K1, DNAJA4, BBC3, HDAC1, E2F6, ITIH5, BMP2, TXNIP, PTK2B, TCF12, SEMA4D, FOXP3, NTRK3, BCL6, NCOA1, TCF4, APOA5, MAPK8

Column: mmc5.xlsx-TotalGO-Unnamed_875
Caption: Multimedia component 5
Genes (39): BMAL1, MEPE, ELAVL1, PAX3, BRCA2, IRF7, GSTP1, FLI1, RNF2, BCAR1, SIAH1, MACC1, PKIA, BNIP3, MAPK8, XRCC5, RNF43, LDHA, SPP1, NCKAP1, CDK8, TRPS1, QKI, HNRNPK, CREBZF, SLC11A2, IL6, TGFB2, MCM8, STK4, NFIA, NPNT, DEK, ADAMTS9, SCAI, SOCS2, RBBP8, PTPN1, ESR1

Column: mmc5.xlsx-TotalGO-Unnamed_876
Caption: Multimedia component 5
Genes (39): TRPS1, MED13, ZNF493, MYLIP, PTK2B, ROCK1, TRAF6, CARHSP1, XRCC5, GRB10, ZNF248, IKBKE, CENPF, LZTS1, IDH1, CARD10, FLOT2, PPARA, NEDD4L, SNX6, HDAC8, CDK1, DND1, TNKS2, XIAP, CDKN2A, RNASEL, JAK3, S100A8, MATR3, UBQLN1, HOXB3, FOXO3, INPP5D, ANK2, MTAP, JPH2, DVL1, TNFAIP3

Column: mmc5.xlsx-TotalGO-Unnamed_877
Caption: Multimedia component 5
Genes (38): NCOR2, CCND3, SOCS6, VIM, RUNX3, GPS1, SOCS4, TF, S100A9, SRC, VSNL1, DYRK1A, NR4A3, CYP2J2, CXCL12, STAT1, VSIR, PPP1R10, IGF2, IRF7, H2AX, PBX1, JAK3, IL6, JAK2, PTPN14, TAB3, AGPAT2, HIVEP2, BRCA1, BECN1, GLI3, THRB, SFPQ, ZNF493, TNFRSF11A, ZNF254, RAB23

Column: mmc5.xlsx-TotalGO-Unnamed_878
Caption: Multimedia component 5
Genes (40): HRAS, PHF14, SPP1, CDK19, RASAL2, BMP7, CYLD, ZEB1, ONECUT2, ILK, CDC27, CHD4, PROX1, PAK4, IGF2, NR0B1, POMC, DAPK1, COL5A1, KSR1, APAF1, BNIP3L, STK40, TLE4, IRF5, CDKN1A, SERPINH1, NEFL, LDHB, BACH1, RAB14, OSBPL6, LGALS9, TNK2, ADAMTS9, MAP2K7, MYCBP, JUN, E2F2, GPS1

Column: mmc5.xlsx-TotalGO-Unnamed_879
Caption: Multimedia component 5
Genes (40): MRPL18, CCNJ, MAP3K14, IFIT2, ZFP36, MED13, BMI1, MFAP4, KDM3A, JMY, FASLG, GLI3, DKK1, CDKN2A, TACSTD2, CTNND1, FOXO3, TLR7, CYLD, TGM2, CIT, ING4, LGALS9, OSBPL6, NR2E1, ACTB, RDX, RNF183, ESRRA, TRAPPC2, TRIM32, BCL2, DNM1L, MACC1, PCNA, SLC34A2, INPP5F, SGPL1, RASSF1, TP53I11

Column: mmc5.xlsx-TotalGO-Unnamed_880
Caption: Multimedia component 5
Genes (38): SMN1, CIT, MCL1, NEDD4L, ABCC1, TCL1A, MTOR, LGR4, CARD11, CDC7, TRAPPC2, IFNGR1, CYP2C8, MAPK8, BRCA1, MDM4, DAPK1, KLK6, RXRA, AGO1, PTEN, SOCS6, CCRL2, EGLN1, NUMB, FGFRL1, DICER1, HNRNPA3, MFAP4, ZFPM2, CCL5, YWHAZ, IFI27, FAF1, HDAC9, SETD2, VLDLR, TLR4

Column: mmc5.xlsx-TotalGO-Unnamed_881
Caption: Multimedia component 5
Genes (39): GSTP1, KLF6, FURIN, AGO4, ANK2, ATG4B, KDM3A, NR1H3, SOX6, FZD5, CYP2C19, ECM1, GRB2, AKT1, PSIP1, LCORL, ANXA1, DLL1, GDNF, HOMEZ, GATA3, PRKG1, PIK3C2B, DEK, MAP3K1, TRPS1, HNRNPA3, SULT1A1, NCOA1, MAP2K7, FGFR1, AMOT, FZD3, ZNF611, ITGB1, POU2F1, TET3, ONECUT2, NCOR2

Column: mmc5.xlsx-TotalGO-Unnamed_882
Caption: Multimedia component 5
Genes (38): RBBP8, CD151, NKX3-1, CASP8AP2, FYRD1, ETS1, BMP7, SMURF1, MARF1, TCF21, TBXA2R, ATG5, HMGA2, RUNX2, MAPK8, LATS2, TNFSF11, GRB2, LEFTY2, ITGB3, BCL2, POR, SH3BGRL, AGTR1, ELAVL1, KDM5B, SETD2, BTK, POMC, LIN28A, BRPF3, EDN1, SFPQ, RAB1A, GPC5, JMY, NCOA3, RELA

Column: mmc5.xlsx-TotalGO-Unnamed_883
Caption: Multimedia component 5
Genes (38): TDG, CISH, FAF1, MPRIP, GRB10, ETS1, KDM2B, PPARA, DUSP10, ZNF248, RASSF2, ZNF217, ATF6, CASR, ULBP2, ADAM9, PTK2B, SLC31A1, ROCK1, MAPK9, TSPAN1, HIF1A, PRDM1, GRM7, CREB1, MAFB, BCL6, HNF4G, ICOSLG, IRF5, RAD51, DIO1, GREM1, RDX, TCF4, TET3, LDLR, FOXC1

Column: mmc5.xlsx-TotalGO-Unnamed_884
Caption: Multimedia component 5
Genes (40): TFAM, IL6, CCN2, KSR1, SNCG, RAB18, MECP2, CHEK1, GATM, UBE2A, MED13, MSLN, NOVA1, ARFIP1, RXRA, TDG, BMP7, BMAL1, RUNX3, TBC1D8B, RAB27A, S100PBP, GSTP1, EIF3A, PIAS3, NEDD9, CXCR4, GLI3, CD24, NR5A2, PSMD9, NFIB, ZNF652, ZFPM2, SPRY2, ZEB2, FOXO4, TGFB2, CREB5, FGFR2

Column: mmc5.xlsx-TotalGO-Unnamed_885
Caption: Multimedia component 5
Genes (40): PTPN1, BACH1, CENPF, MAMDC2, PBX3, VEGFA, TNFSF11, ZNF248, FOXO1, CARD10, FOXO3, SOX6, CTNND1, STMN1, KLF6, ATG4B, NAV3, CUL5, COPS5, ARHGEF2, ALOX5, PTHLH, PSMD9, CSNK1A1, PHLPP2, TAB2, MECP2, ADRB1, THRB, ACTB, CD40, TCF12, YWHAZ, MUC1, ITGA6, SMARCA4, PIAS3, IRF4, TRIM71, DEDD

Column: mmc5.xlsx-TotalGO-Unnamed_886
Caption: Multimedia component 5
Genes (40): TFAP2A, KLHL5, ITGB1, MTPN, CYP19A1, YAP1, RAB1A, MAP3K7, MAP2K7, ILK, SMAD5, PTGS2, GLI3, PTHLH, NLK, RELA, ACTG1, SIRPA, PEA15, ALK, GRB10, SFRP4, DAXX, CASR, DHFR, RBBP4, PTPN14, JAK3, SMARCA4, MT-CO2, TF, ABCC1, CCRL2, NRF1, RAD23B, TNKS2, MAGEA2, NLN, CTNNBIP1, MMP9

Column: mmc5.xlsx-TotalGO-Unnamed_887
Caption: Multimedia component 5
Genes (39): CUL5, FXN, BCL6, ZNFX1, IL10, LOXL2, KMT5A, LDHB, IRF2, NTF3, ACVR1B, ATG12, BCL2, HNF4G, PIM1, TSPAN14, ABL1, CD1C, ERGIC3, SMAD5, DYRK1A, AGPAT2, DAPK1, MAP3K1, PROX1, IGF2, POSTN, RPL11, CDC14A, FKBP1B, CDC42, CREB1, SRGAP2, ING4, NR3C2, ROBO1, RNF2, CLTC, CNR1

Column: mmc5.xlsx-TotalGO-Unnamed_888
Caption: Multimedia component 5
Genes (38): CDX2, DTL, HOMEZ, MACC1, MT1M, WDR37, DAPK3, THRB, MYC, COL5A1, DHFR, BMPR2, FANCA, RNASEL, JMY, HDGF, KSR1, HLA-G, SNAI2, CYLD, FBXO8, HDAC1, EIF4E, SAPCD2, NRAS, DMD, CSNK1A1, RBBP8, CDKN1A, TCF4, E2F5, BMAL1, TXNIP, PIK3CD, ZNFX1, NRF1, CHEK1, EXOSC2

Column: mmc5.xlsx-TotalGO-Unnamed_889
Caption: Multimedia component 5
Genes (39): SCAI, HIPK1, CARD10, KDM3A, ADAMTS6, MDM4, NFYC, ESRRA, TNFRSF11A, FAF1, KLF12, FGFRL1, JMY, TRAPPC2, BRPF3, BGLAP, TCF12, PDGFC, ILK, NEDD4L, VEGFC, ROCK1, ZNRF3, IRF9, SMAD1, CTNND1, ERCC2, SOX5, RBFOX2, KLF4, PICALM, BRCA2, ALPK2, NF1, DRD1, SP7, IFIT2, KDM4A, HIVEP2

Column: mmc5.xlsx-TotalGO-Unnamed_890
Caption: Multimedia component 5
Genes (37): PTEN, GSTP1, ILF2, CD44, HDAC8, ING4, MICA, GRM7, NPNT, TCL1A, MAP3K1, TET3, PTTG1, RBAK, FBN2, IRF2, PIK3C2B, NLK, SYNCRIP, CPEB2, MRPS27, RAB27A, MTAP, MORC3, FASLG, IER2, NTF3, MPL, LRRFIP1, IGFBP3, CDC7, NCAM1, EFNA3, BACH1, HIF3A, TPM1, AR

Column: mmc5.xlsx-TotalGO-Unnamed_891
Caption: Multimedia component 5
Genes (37): CDKN1C, KDM5B, AMOT, HELLS, NCOR2, HSPG2, CREB5, JAK3, SRC, SDC1, YBX1, IFNB1, PAK4, ZNF28, RBBP8, ATG16L1, HSF2, SNAI2, FGFR1, QKI, ITCH, IFNGR1, NCOA1, FBXO8, CRIP2, CARD11, ACTR2, TAX1BP1, KMT5A, TNF, CDC42, OTUB1, LRIF1, TNFSF11, EPHA2, CXCR4, DDR1

Column: mmc5.xlsx-TotalGO-Unnamed_892
Caption: Multimedia component 5
Genes (39): CCN1, CYP19A1, DRD1, BDNF, FKBP5, TET1, ROCK1, IGF2, NR5A2, TTK, FOXJ3, GRB10, NCOA3, SH3GL2, CCR6, CARD11, EPHA5, GPC3, ABL2, AKT2, CUL2, SHANK2, CCNF, ABCA1, COPS5, SOX6, SNX6, PTPRD, MAPK9, ADAR, SMAD1, IL34, POU2F1, CDKN1A, TP73, ELAVL1, POMC, ITGA6, CASP8

Column: mmc5.xlsx-TotalGO-Unnamed_893
Caption: Multimedia component 5
Genes (38): GNAI3, TSPAN1, E2F6, RBL1, RUNX3, POMC, E2F5, IL6R, MECP2, RAD52, COL5A2, DYRK1A, STIM1, TCEAL1, SKI, RAD23B, ITIH5, RDX, DND1, PPARA, PTTG1, BNIP3L, BRD7, PAX3, DDR1, TMEM64, TCF21, CYLD, WWC1, ESRRA, BECN1, RAB1A, TAB2, DEK, CUL2, HNF4G, SATB1, MARF1

Column: mmc5.xlsx-TotalGO-Unnamed_894
Caption: Multimedia component 5
Genes (39): TLR7, ARHGAP19, GREM1, SOCS2, SNCG, WWP1, SOX5, DEK, SET, RAB14, RDX, BCL7A, DND1, TGFBR1, CD151, TRAPPC2, RHOA, ATF6, PODXL, SUFU, ROS1, BACH1, PTBP3, DMTF1, PKIA, NR3C2, XRCC5, HELLS, TCL1A, SMARCA4, KSR1, PTGS2, E2F2, DKK3, ABL2, CDK8, ZFPM2, IL6, CREB1

Column: mmc5.xlsx-TotalGO-Unnamed_895
Caption: Multimedia component 5
Genes (37): RAB18, TSEN15, CCN2, WWP1, TGIF2, LZTS1, VIM, BRMS1, XPA, CD40, TNFAIP3, HNF4G, PLXNB1, PIK3R1, SDC4, CD44, ZNF493, TICAM2, ATG4B, WDR37, RNF2, CTNND1, RAB13, PHF14, SERPINB9, GATM, CDC7, GPC3, MACC1, HTR1B, PRKCD, GNA13, CHEK1, RELA, PTK2B, PRKCZ, NCOA1

Column: mmc5.xlsx-TotalGO-Unnamed_896
Caption: Multimedia component 5
Genes (38): THRB, NF1, RELA, SOD2, RAN, DKK1, MAP3K1, ARNT, BCL6, VEGFA, DKK3, INPP5A, DEDD, RNASEL, GPS1, NR4A3, EIF4G1, CIAPIN1, PIK3R1, CYBB, NEDD4L, SATB1, PBRM1, FGFR1, JAK2, MMP9, PLAU, SATB2, PSIP1, TGM2, TSPAN14, FOXO3, ST3GAL1, ELAVL1, TSPYL2, IRAK1, IRF7, TCF12

Column: mmc5.xlsx-TotalGO-Unnamed_897
Caption: Multimedia component 5
Genes (36): NCOR2, TGFBI, GPR137B, MAPK9, CEMIP, OSBPL6, CARHSP1, NPNT, PPARA, TLR4, YAP1, NAIP, PSAP, BNIP3, NKX3-1, HIVEP2, CD1C, DAPK1, NFYC, HMGA1, RBBP8, BCL6, RASSF8, TPM1, ILK, FCGR2B, MYCBP, PADI2, ABL1, TNK2, STK4, NEFL, NR1H4, VAV3, SHC1, RAD50

Column: mmc5.xlsx-TotalGO-Unnamed_898
Caption: Multimedia component 5
Genes (37): POMC, ADAM12, GNA13, ROCK1, L1CAM, BRD7, BMAL1, APAF1, MYBL1, BMPR1B, BMP2, IL6, CIT, SPP1, PRKG1, BCAR1, JPH2, SEMA4D, FOXC1, ZNF28, MECP2, HDGF, MAP3K14, UBR5, MYC, RASSF8, EPHA2, SLC34A2, FUT4, KDM3A, BAMBI, EXOSC2, SNAI2, THRB, RASAL2, TOMM20, MED13

Column: mmc5.xlsx-TotalGO-Unnamed_899
Caption: Multimedia component 5
Genes (39): CCND3, BMAL1, SOCS6, NUMB, PHF14, ILK, VLDLR, SMARCA4, E2F5, CASP8, CARD10, HECTD2, BTRC, SDHD, EGLN1, IFI27, MAP3K12, S100A8, SPDEF, SETD2, KDM4A, HDAC2, NAV3, HERC4, MCM8, RBAK, RDX, VEGFC, BGLAP, FASLG, WEE1, BAP1, NFIB, DMTF1, HNRNPA3, JAK3, CCNE2, SIRPA, FZD6

Column: mmc5.xlsx-TotalGO-Unnamed_900
Caption: Multimedia component 5
Genes (38): IRF4, FURIN, SOX5, IGF2, RAD52, DLL1, FOXO3, SOD3, CDC42, MAP2K7, DR1, DNM1L, BRMS1, PRKCD, GRB2, CCL20, STK40, TET3, PAX6, NCAM1, EFNA3, SATB2, CARD11, CARD10, NLK, CDK1, NDRG2, IARS1, ING4, IFNGR1, ZFPM2, S100A9, MPL, HOXB3, POLE3, NR0B1, IKBKB, MYBL1

Column: mmc5.xlsx-TotalGO-Unnamed_901
Caption: Multimedia component 5
Genes (38): LIN28A, HSPA1B, MACC1, ITIH5, CDKN1A, RELA, TWF1, CDK19, PBRM1, POU2F1, SOCS4, CYLD, TFEB, LCORL, SNAI2, BCL2, FHIT, DHFR, HSF2, PDLIM5, HDAC2, DAPK1, LEFTY2, BTK, CD44, CHUK, FLI1, YBX1, AKT1, FKBP1B, SHC1, NLK, CXCR4, ARHGAP19, ETS1, PCNA, DOCK4, SGPL1

Column: mmc5.xlsx-TotalGO-Unnamed_902
Caption: Multimedia component 5
Genes (38): TRAF6, DEK, NFYC, TNF, TCF21, TDG, KDM3A, NEDD4L, ITGB3, EPHA5, RND3, DUSP10, ELN, RCAN1, LATS2, NR2E1, GATA3, TCF4, IKBKB, KMT5A, SLC31A1, ESRRA, TIA1, CDC7, ITGA6, ICOSLG, AGO1, FOXJ3, RAB23, ADAR, SLC11A2, LGALS9, BCL6, NDRG2, BBC3, PLXNB1, FMR1, IRF9

Column: mmc5.xlsx-TotalGO-Unnamed_903
Caption: Multimedia component 5
Genes (39): RAB1A, PIAS3, MCL1, MYD88, ZEB2, TGFB2, H2AX, PSAP, FOXO4, CD24, SULT1A1, FGFR1, CDKN1A, RBAK, IL6R, SOCS2, TCL1A, GSTP1, ARNT, HSPA8, BMAL1, CCR6, AGO4, CCN1, NAA10, NTF3, CD151, EDN1, AKT1, ETV1, CREG1, TCEAL1, SETD2, ATF6, RAD51, SYK, FGFRL1, SDC1, TGFBR2
